Paper: PMC10718161
Source: Rummagene, which extracts columns of genes from supplementary tables. Genes are given as human symbols even where the study used another organism, and not in the table's order.

Column: JCMM-27-3878.nxml--Gene_name
Caption: acid residues involved in the H‐bond and the bond length were shown in Table **2**  Binding energies of EA docking with 13 key target receptor protein molecules, the number of H‐bonds formed, the amino acid residues involved in the H‐bond and the bond lengthTP53JUNCASP3HSP90AA1VEGFAHRASCDH1MAPK3CDKN1ASRCCYCSBCL2L1CDK4
Genes (13): BCL2L1, TP53, SRC, JUN, CASP3, HSP90AA1, VEGFA, CDH1, CDKN1A, CYCS, MAPK3, HRAS, CDK4
